Gene lists read by software from the paper's tables and supplementary files (Rummagene). Names were converted to human gene symbols, whatever the organism studied; row order is not kept.

Genes (10): BAX BCL2 CAPN2 COPB2 GABARAPL1 GAPDH HSPA9 MXI1 RHBDD2 TP53
Column: Table_1.docx-3-Genes; Table_1.docx-3-Annealing_C
Caption: RiboBio (Guangzhou, China). The target sequences of small interfering RNAs (siRNAs) are listed in **Table S1**  Click here for additional data file

Paper: PMC8209501
